Paper: PMC12350404
Source: Rummagene, which extracts columns of genes from supplementary tables. Genes are given as human symbols even where the study used another organism, and not in the table's order.

Column: Table1.xlsx-Table_S1-Table_S1_The_complete_list_of_mitochondria-associated_Mitochondria-associated
Genes (1816): PPP1CC, ETFA, ITCH, MFF, SNX30, IFI6, PARS2, TRAF3, LETMD1, GCH1, BNIP3, PCCB, CLYBL, ALKBH7, ERN1, CIBAR1, BCKDHA, RPUSD3, MTX2, CRYM, BLOC1S2, ATP5PD, SLC25A18, OLFM4, COX16, AIFM3, STARD3, AMACR, RALA, PARL, TRMT61B, MLLT11, KIF1B, HSD3B2, TUSC3, UQCR11, GSTZ1, SLC25A6, LEPROT, NDUFV2, BCLAF3, VAT1, FPGS, COX6B1, ABCB8, ECI1, MRPL22, IVD, LMNA, MAPK14, SDHA, ME3, GRSF1, MT-ATP6, HIGD2A, SDHAF4, CDK5RAP1, ENDOG, MTFR1, DHTKD1, DMAC2, SLC25A20, MUTYH, CAMKK2, SGK1, HTN3, CHPF, NIPSNAP2, SLC30A2, ADAP2, MAPK10, TMBIM6, DNAJC19, DDHD1, CRY2, FEZ1, SLC4A5, SDHAF1, PUS10, GLS, HYKK, SERAC1, SLC25A10, NAXE, C2orf69, NFKB1, SOD1, FBXO7, VWA8, NDUFA7, CEP89, UQCRQ, OXCT1, SIRT3, ACAT1, MAP1B, BOK, TRIM27, SLC25A24, PISD, NR4A1, EYA2, CAT, TAX1BP1, DCK, LDHAL6B, MDH2, IDH3A, CYP1A1, FKBP4, NDUFS2, MRPS34, ADAM28, CFAP91, LIPA, NDUFA9, MRPL42, CAPN10, ACADM, HK2, PDPN, RAB40AL, TIMM9, RCC1L, ACO2, HDHD5, DCN, GFM2, STK11, SUCLG2, GLYATL1B, MAPK9, PPP2CB, PDE2A, COX6B2, FH, SLC25A1, QTRT1, ATP5F1D, RARS2, MSRA, SMCP, COX17, BLID, PRORP, ACSM3, HMGN5, COX7A1, NGRN, FAM110B, PYCR1, GPX1, CLU, HAX1, SFXN3, PPM1K, VAMP1, NFU1, PDHA1, IDH1, HSBP1, GK5, MAP1S, OGDH, TMEM102, CA5A, LYRM7, IDH3G, ARL2BP, NUDT8, GABBR1, AFG2A, HSP90AB1, NUDT6, PC, GLRX2, MICU1, HIF3A, MRPS24, PECR, ABHD10, MRPL48, TXN2, DHX30, VDAC1, AGBL4, CASP8, ARID4B, AMBRA1, CCM2, CYB5B, ABCB7, TRMT10B, BCAP31, SYBU, BPHL, COL6A1, TEX10, MRPS27, LRRC10, SAMM50, MICALL2, CRY1, NME3, TMEM14C, AGTPBP1, NDUFAF5, GK3, EARS2, TDRKH, NDUFS8, TIMM17A, STAR, GPD2, RHOT1, TOP3A, NOD2, TSC2, SDHAF2, HPS4, GATM, NDUFB9, MTOR, RAB32, PDK2, TAMM41, PLN, PLA2G4B, NAGS, RAD51, COQ9, MYO19, COX4I1, GLYATL3, WARS2, MCEE, EFHD1, OPTN, RAB11FIP5, AASS, SCCPDH, HK1, HMGCS2, TMIGD1, PSMB6, ATP5MF, BHLHA15, NDUFC2, CIDEA, NDUFAF2, CLPP, MAP1LC3B, RNASEL, ALDH6A1, PCF11, FASTKD1, MT-CO1, CCDC90B, KYAT3, GLOD4, YARS2, UCP1, HSPB6, TRAF3IP3, MGME1, TP53AIP1, GABARAP, DDX21, FADS1, MRPL41, MRPL12, GLYATL2, OXCT2, UQCC1, NOS1AP, TOMM70, RRM1, PPM1J, METTL13, MRPL43, ULK2, SLC25A21, CKB, CPT2, MRM3, MGST1, ACP6, HIBCH, NOL3, EPCIP, SEPTIN4, TNRC18, RPS3, TST, WDR45, PET117, ATG10, TIMM29, TRMT2B, BRAF, SLC29A3, DMGDH, HGF, LONP1, PPP3CC, PRICKLE3, INF2, MFN2, USP36, MRPL33, ACSM4, MRPL47, BAX, ATP5PF, TCHP, BAG5, CLIC1, BCL2, SOD2, MRPL16, UBC, NDUFB3, UCHL1, CASP8AP2, PALLD, FARS2, ACAD8, ADH5, BCS1L, NOC3L, PIF1, MRPS25, TPPP, SLC25A40, MRPL18, CARD19, WDR26, CLPX, QARS1, ARMCX2, ACOT11, PKD1, ATAD3A, UQCRC1, MAIP1, COA8, ISCA1, BMF, ACSM5, COXFA4, FATE1, SHMT2, NGDN, IFI27L1, PIGBOS1, REEP1, ACSS2, SLC25A15, SUPV3L1, PINK1, ZNF205, SLC71A1, PLAAT3, TXNRD1, DMPK, MCCD1, AURKAIP1, RNF31, IREB2, PUSL1, MRPL38, UBA1, VDAC3, HADHA, FGR, ATP5F1C, MAPK8IP1, NDUFA13, DEGS1, CANX, COX6C, MRPL24, CERS1, IFIT2, AGPAT5, COX8A, MRPS11, FZD5, AMMECR1, SLC25A32, COX7B2, ECHDC2, IARS2, SLC25A38, TANGO2, CYP27B1, SLC25A48, CHCHD3, LPIN1, DAOA, SLC30A9, STYXL1, CHCHD5, RAF1, ASS1, SIRT5, UBL4B, TFB2M, ENOSF1, PDHB, GSDMD, DCTPP1, BAK1, LETM2, FAHD1, WASF1, ADSS2, SREBF1, CSNK2A2, UQCC4, MRPL15, NPTX1, MPV17L, APEX1, MRPL27, BCL2L10, QTRT2, COX6A1, OGT, SLC25A16, UBE2D3, METAP1D, GNPAT, UQCRB, NIF3L1, ELAC2, STMP1, MRPL54, FZD9, WDR93, SPHK2, MRPL58, CYP24A1, PRELID1, CPS1, UQCRFS1, MRPS31, RNF185, KIFBP, CTTN, HEBP2, PTCD1, STARD7, AGMAT, ZMIZ2, HSD17B10, MICOS10, MRPS30, HDAC6, FUNDC1, POU5F1, ALDH1L2, GLYCTK, MIPEP, TMEM242, PPM1H, AARS2, ERCC6L2, ASB9, MRPL21, NDUFA10, GPER1, ILF3, OXR1, CISD1, HAGH, MRPL10, PDCD5, FASTKD4, MRPS9, HEMK1, YRDC, NUDT1, HTN1, LDHB, LDHD, ETFDH, METTL15, XAF1, ATPAF2, SLC25A44, MTCH2, RMDN2, ACSM2B, AK4, NDUFV1, ENY2, RSAD1, HRK, SDHB, ABL1, UQCRH, NDUFB4, SARDH, COASY, MRPS18A, CAPN1, HK3, CNTNAP1, PGS1, ARG2, COX19, DHFR, CTSK, ZDHHC6, ISCA2, MPST, TFAP2C, FANCG, CXADR, MGST3, NUBPL, COX4I2, ARMC12, ABCG1, SFXN5, PARG, OXSM, DNAJC5, RRM2B, PUM2, MICU3, KRAS, HIVEP1, MRPL34, BBC3, ELK1, PRKAA1, LRRK2, ABHD5, MIGA1, AVP, SLC25A31, MRPL13, AMT, MRPL57, RACK1, AKT1, ATP5MK, NDUFS6, HKDC1, SLC25A29, ADCK2, COX14, CKMT2, PDK3, AGK, DNAJA3, ACOD1, SLC35F6, TRIT1, UXT, ADCY10, MRPL9, LRRK1, ANKRD37, STAT2, TRAFD1, SULT4A1, UBL5, GABARAPL1, CHDH, EXOG, PARP1, CYP11B2, COXFA4L2, PSEN1, ANK2, FEN1, TUFM, ALDH2, TH, MRPS7, NOS3, ZFYVE1, MTG1, SARM1, ACO1, CCN6, SLC25A46, CSKMT, SLC25A13, MRPL50, ARMCX6, UBE2L3, FKBP8, MRPS26, EXD2, NDUFS1, PLA2G4A, USP35, HIGD1B, COQ10B, ALPL, TOP1MT, GCSH, MRPL30, NDUFAF6, MAPK3, NOS1, PMAIP1, ATG2B, MAVS, ZNF217, RNF41, MICU2, COQ3, MRPL36, FASTKD3, IQCN, MRPL1, MRPS17, MPC1L, MAP1LC3B2, LACTB, MAPT, FIBP, HCLS1, BTD, SURF1, GCDH, CERT1, SELENOO, MCUB, FOXK2, TSFM, KMO, ZDHHC8, SLC25A34, ACOT9, NEU4, ATG12, NUDT9, MMUT, UBA52, MRPS23, LIG1, AFG1L, NDUFS7, MRPS15, S100A1, GCAT, TEFM, IMMP2L, COX10, ATXN3, HMGCL, HSPA1L, SMAD5, RPUSD4, RAB3A, VPS13D, COX15, PTGES2, SLC25A28, D2HGDH, MTHFS, SLC9B2, NNT, PABPC5, PIM2, SLC25A35, BLOC1S1, GK, GIT1, PDPR, RXRA, ALAS1, HADHB, SFN, MEF2A, THEM5, NDUFV3, RB1CC1, OGG1, NDUFS4, ATP5MC1, HIGD1A, MT-ND3, DCPS, SREBF2, AIM2, MTARC1, BCAT2, DCAKD, SUGCT, APOO, MYCBP, JARID2, METTL9, UBIAD1, ANTKMT, PRDX5, MTNAP1, ACSS3, MRPS2, ACSM2A, MYOM2, NDUFA8, MPV17L2, MTCH1, MAOB, YME1L1, BCL2L1, PPARG, IFI27L2, CPT1B, SDS, UQCRC2, GCLM, RNF144B, VPS35, NOL6, SARS2, ATP5MC3, DGUOK, ACSL5, MT3, MRPL20, NSUN2, SLC25A23, ETHE1, SPIRE1, POLG2, ATP5F1E, WWOX, DOK7, PLD6, NAPG, BRINP3, GLUD1, MRPL17, SESN2, SLC25A11, TUSC2, GABARAPL2, SNX7, USP30, NRDC, ALDH4A1, EP300, SCO2, SIRT7, HIP1R, LARS2, PDP2, DHX36, FIS1, CYRIB, ATPAF1, GTPBP3, IFIT3, PDSS2, ABHD4, C11orf65, TTC5, MTUS1, VMP1, MRPL53, TOMM40L, IMMP1L, PRKACA, CAV2, LRBA, KARS1, MTG2, COQ8B, COQ4, TRIAP1, TERT, LIAS, MTARC2, VHL, HIGD1C, DGAT2, SNPH, GSK3B, HTRA2, ATPSCKMT, RFK, PNPLA8, TMLHE, IKBKE, TIMM22, GSTP1, BNIP1, CYP27C1, ATP13A2, ARMS2, TIMM13, SLC8A3, COX20, COXFA4L3, TOMM7, PDE12, DECR1, FEM1A, MT-ND2, PRKCD, MRPS33, DTYMK, OPA1, ATP23, MRPL35, PYROXD2, MTERF4, FOXO3, SLC25A47, GSR, BAD, URI1, BCL2L13, DHRS2, MUL1, PYCARD, HSD17B8, MYL10, SMIM20, ETFB, NAXD, OAS1, AZIN2, CYC1, HLCS, C15orf62, TSC22D1, RETREG1, CFAP410, CYP27A1, CASP14, AARS1, PMPCB, SLC25A22, NDUFB10, USP48, LMAN1, NDUFAF7, TAFAZZIN, GLDC, IGF1, MLYCD, SLC11A2, KHDC3L, DUT, LIPT2, DAP3, SP140, GLRX5, HSPA5, CPT1A, PLIN5, MARCHF5, MYOC, PPP2R1A, AKAP1, SSBP1, SLC25A19, ACOT2, MRPS28, NDRG4, HARS2, RBFA, AUH, ATP5MG, TOMM22, ZBED3, RGS2, TIMM10, NOCT, LTAP1, NEFL, TMX1, ATP5MJ, CHCHD1, SH3GLB1, DDIT3, LGALS3, HSCB, PSEN2, TFAM, RMDN1, CRYAB, RSAD2, COQ10A, CKMT1A, ABLIM3, TIMM23B, SLC22A3, MCU, DNAJA1, NUDT13, PRIMPOL, UBB, GSK3A, HTD2, HSPA1B, MCAT, MCCC1, AQP8, NDUFA3, MRPL46, VPS54, MAP1LC3C, DMAC1, NDUFA5, DARS2, TIMM23, RAC2, STARD13, ISCU, GOLPH3, GLYAT, C19orf12, NDFIP2, CAMK2A, PRELID3B, SLC25A26, ARGLU1, CYB5R1, FASTK, CCR7, SFXN1, RAB29, COX11, MTERF2, APOOL, NLRP5, ABCD3, SORD, AADAT, IMMT, PYURF, MCCC2, COX7B, PLA2G2A, GPT2, ARMC1, ACADS, MTX3, P2RX7, AGPS, NACC2, ACTR10, VPS13A, SLC25A42, SLC25A4, DIABLO, LGALS12, ACADSB, PPP6C, XRCC3, SPAST, PGRMC1, MIX23, HARS1, ATG2A, PARK7, SYNJ2BP, GLUL, SHMT1, PHYKPL, CDC37, RALBP1, GATB, DNAJC15, KGD4, RTL10, BECN1, MARS2, AIP, GCKR, SNCA, PAK5, NDUFAF1, G0S2, CYP2E1, TMEM71, FYN, GLUD2, SLIT3, SIAH3, ECHDC3, ACSM6, GSTK1, CHCHD4, SDHAF3, BECN2, OGDHL, ABCB10, PRKCE, APEX2, RHBDD1, CLIC4, MRPL40, AK2, MT-ATP8, TGM2, UCP2, ARMCX3, TMEM65, COX6A2, LOC122513141, CHCHD7, TIMM8B, PLEKHN1, BOLA1, PEX5, GFER, ACSL1, PDF, BCKDHB, MIMS1, TACO1, COX7A2L, TMEM186, SLC25A39, UCP3, AFG3L2, NFS1, TK2, BSG, RAP1GDS1, MRPS5, BCL2L2, KLC3, MRPL39, MRPS12, CEBPZOS, PERP, STPG1, MARK1, RMDN3, SUCLG1, MRPL55, RPS6KA6, STOX1, CLN8, CISD2, BIK, MLXIP, PPA2, SPHKAP, MCL1, UBE2J2, HIF1A, IFI27, ATG4B, SLC25A51, ACSBG2, CMC2, SLC25A30, CYB5R2, BAG4, MTM1, CRLS1, CREB3L4, IRGM, ANXA6, CHCHD2, MARCKS, MIEF1, ACSF2, NR3C1, IDE, ACSL3, STOML2, NPEPPS, MALSU1, TOMM5, CYP2D6, BCL2A1, FBXL4, IRF3, COX7C, MRPL14, PLSCR3, NDUFA11, FUNDC2, GHITM, METTL17, RMND1, UQCRHL, TREM2, AKR1B10, NSUN4, COX7A2, PGR, AIFM2, CAPRIN2, SLC25A52, AKR7A2, GCK, PDZD8, VASN, SIRT2, ULK1, MTFMT, RIPK1, CCNB1, COX8C, PITRM1, HSPE1, NSUN3, DHX32, CWC15, YWHAE, TOMM20L, TMEM14B, THOP1, CHCHD6, NDUFB7, CASQ1, ABCB6, VPS13C, ACBD3, TMEM8B, LYN, KDR, CIAPIN1, NDUFAF3, DISC1, POLDIP2, TRIM14, NKTR, RAB7A, SDHC, TIMMDC1, COA7, UQCC5, ECI2, NT5M, TRAK2, DGLUCY, MPC1, MARK2, DHRS4, FAM124B, MTRFR, MTERF3, MRPL44, STUB1, STOM, SACS, TNFSF10, AKAP10, MCUR1, THG1L, LIPF, FOXRED1, GRPEL1, CARS2, FDXR, MAP2K2, CABS1, CLUH, PFDN4, ASPNAT, FLVCR1, MTIF2, GUF1, MMP9, DIP2A, ACOT7, PMPCA, GTPBP8, MAPK1, STXBP1, SNN, NDUFC2-KCTD14, PDK1, RDH13, MRPS16, SFXN2, GCLC, SPATA18, SRC, ECSIT, FMC1, METTL8, MMP2, TRMT5, SLC25A12, GOT2, PHB1, BLTP2, AK3, KLK6, MTLN, PDP1, EDNRA, PRDX6, RAB11FIP3, PAM16, PLA2G4F, ADCK1, TMEM160, TFAP4, SLC44A1, PDSS1, CYP2D7, MRPL49, HSPA4, LDHA, XPNPEP3, CALM1, LDHC, PRODH2, ADPRS, SLC39A9, VDAC2, ARMC10, TMEM70, CMC4, BAP1, ACADVL, PIN4, MRPL32, CLIC5, GLYATL1, NDUFAF8, BLTP1, SPATA33, GARS1, SPATA19, TRIM24, DHODH, NBR1, GLS2, KAT2A, JTB, SLC41A3, KANK2, NDUFAB1, ALKBH3, TRIM39, RNASET2, ESR2, ACAA2, MRPS14, METTL4, GADD45GIP1, TCAIM, ALKBH1, IAPP, WIPI1, SQOR, SLC25A36, ATF2, PET100, ACAD11, OPA3, COQ6, NDUFC1, DLST, FLVCR2, MRM1, GBA1, MRPS21, MMADHC, TRMU, RAB5IF, SECISBP2, LACTB2, TRIM34, SPNS1, NDUFB1, ACSL4, TP53, GPN1, MSTO1, HEATR1, TMEM135, ABCG2, DUSP21, UQCC3, PARP9, ERAL1, ATG14, TARDBP, FBXW7, MTFR2, HUWE1, LIPT1, NME2, PNKD, ATP5F1A, MT-CO3, DELE1, WDR45B, MT-ND6, ARL2, TARS2, ME2, MIGA2, MSRB3, MISFA, WIPI2, PI4K2A, AIFM1, SNAP23, TIMM21, PPARGC1B, RHOU, SLC9A1, NGB, NDUFB6, NIPSNAP3A, NDUFAF4, STAP1, CNP, NIPSNAP1, GK2, RIDA, REXO2, SLC22A4, TRUB2, PRODH, PPP2CA, ALDH18A1, AKT3, TRMT10C, ACACA, COA4, ALDH5A1, PHB2, COX18, MSRB2, PCCA, MTRF1L, USP15, CEBPA, ABAT, PTRH2, NLRX1, MRPL19, COA1, CDC25C, C14orf119, ZNFX1, XPC, OMA1, KLC2, DMAC2L, ALAS2, CHCHD10, TIMM44, PUS1, TMX2, SLC44A2, BCL2L11, KIF5B, FASTKD5, PFDN2, MRRF, LYRM2, MOBP, MICOS13, MRPS6, DDX1, MTHFD1L, NDUFS3, PRELID3A, MFN1, NRP1, GPAA1, ZBTB6, PRKN, DNM1L, ALDH1B1, FOXO1, MRPL37, UFL1, ADHFE1, NADK2, NENF, RPS27A, MAP2K1, SLC25A5, POLR1G, COQ8A, UQCR10, NDUFS5, HMOX1, HIBADH, PPP2R2B, TXNRD2, S1PR4, UROS, HTT, MACC1, ABCE1, MRPL4, ACSM1, QRSL1, CNR1, RNF186, ETFRF1, COX5A, HELB, ABHD11, GABPB1, EDN1, BRAT1, PDK4, ATG4A, SMIM30, AGXT2, RAD51C, MECR, DDAH2, TRIM31, IER3, MRPL52, TSPOAP1, ACSF3, AMBP, NLN, VARS2, COA6, ABCD1, VRK2, PRELID2, GATD3, NAIF1, MT-CO2, TUT1, PKM, DAO, TRUB1, HSPA1A, ATP5PO, MTO1, DDX28, GATC, PPIG, KYNU, TMEM126B, MTERF1, NIPSNAP3B, COQ7, ATP5F1B, PID1, NDUFA6, NCBP1, MRPS18B, NDUFA2, ETNPPL, POLG, PPARGC1A, GRPEL2, SAE1, PEMT, MMAA, TYMP, TMEM143, SOX10, FAM162A, MRPS10, SLC8B1, MPC2, PYCR2, COX5B, SMDT1, DUSP18, TLE6, DYNLL1, SLC25A27, LIG3, PLEC, CPNE3, HAP1, GPAM, HPDL, IDH2, PI4KB, RNF5, GIMAP8, CDK1, UQCC6, ATP7A, SFXN4, SCP2, OXA1L, CMPK2, FECH, SUCLA2, GFM1, ARAF, HCCS, MTFR1L, PRKCA, COQ5, MT-ND1, TOMM20, PPTC7, TMEM177, TTC19, ROMO1, DNAJC30, ELK3, MTHFD2, SLC22A14, CAMKMT, AHCYL1, PLAUR, ATP2A2, ALDH7A1, CCDC51, PPP1R15A, GJA1, CYB5A, PSMD10, SLC25A25, PRDX3, SLIRP, FOXO3B, MRPL3, BBOX1, NLRP3, CISD3, HSPD1, MRPL51, GPX4, PIWIL4, ATG9A, BDH1, DDIT4, MAPK12, SLC25A33, FLAD1, SLC25A3, SLC30A7, MT-ND5, NOL7, MT-CYB, ACAD10, PTCD3, ACAD9, TSPO, MTX1, EPAS1, ACAT2, ETFBKMT, ARIH2, SLC27A3, ERBB4, RIMOC1, BCAT1, ARFIP2, SUOX, ATG4D, POU5F1B, TRAP1, YKT6, MTIF3, CDS2, SPG7, P4HA1, HINT2, MPG, RTN4IP1, MAOA, CCAR2, CA5B, PINX1, MRPL28, RHOD, SOX4, NECTIN2, TIMM10B, SLC27A1, MTFP1, IFIH1, HSP90AA1, HSDL1, C1QBP, PLA2G6, VPS11, ASAH2, CASP9, BCO2, MRPL2, MT-ND4, ATP2A1, CYP1B1, HIGD2B, OAT, ATG7, SPMIP6, FXN, MYG1, HADH, SMURF1, SELENON, C10orf67, SDHD, NDUFA1, MGARP, AGPAT4, GDAP1, DLD, PPIF, TMEM14A, AKR1B15, SIRT4, PAGE4, KYAT1, PLA2G4C, ATG5, COA5, MYH14, MIMS2, TOMM40, SQSTM1, MAFF, FDX2, OSGEPL1, SPART, NIT1, TMEM223, PRMT6, ATAD3C, GTF3C4, PTS, MTRES1, DNAJC11, UQCC2, BRD8, HSPA9, MIEF2, CYP11A1, SYNE2, SHARPIN, FKBP10, SIRT1, NUDT2, STING1, HS1BP3, PPP3CA, SH3BP5, TFRC, MTPAP, ECH1, LDHAL6A, SLC25A41, TYMS, TIMM8A, CEND1, TFB1M, ATP5PB, NARS2, LRPPRC, HSDL2, BID, DNLZ, RPS6KB1, PTCD2, ATP5IF1, RAB38, LETM1, TOMM34, ABHD6, BCKDK, CYP2U1, MT-ND4L, L2HGDH, FASTKD2, NMNAT3, TMEM126A, PEX11B, MRPS18C, MAN2A1, ACSS1, ATP5MGL, ATP7B, FDX1, CASP4, ARHGAP11B, FLCN, DNA2, TICAM1, ACOT13, SLC25A45, TIGAR, GPAT2, CLPB, PDHA2, ISG15, PLAAT1, MMAB, CREBZF, ATAD3B, ATAD1, SLC25A14, DBT, TRNT1, MOAP1, PGAM5, BRI3BP, POLRMT, PTPN1, NME6, MRPS35, MPV17, PPOX, GRAMD4, TIMM50, THEM4, PNPT1, CBR4, ATG13, NDUFA12, DCAF8, SAMD9L, CMC1, WDR81, PDHX, IBA57, CRAT, CYCS, GGCT, ARMCX1, PTPMT1, TWNK, DEPP1, PPM1M, MRPL23, ME1, NDUFB5, MTHFD1, NTHL1, PNPLA4, MXD1, TUG1, PCK2, BNIP3L, IDH3B, UNG, CYB5R3, COQ2, HSD3B1, NOX4, GTPBP10, NDUFB8, DDHD2, TXNRD3, NDUFB2, LRRC59, PANK2, MTHFD2L, KCNQ3, EPHA4, CYP11B1, CAVIN1, BOLA3, MRPL45, TOMM6, LYRM4, MRPL11, CPOX, SCO1, SHC1, RUMY1, ATP5ME, MAP1LC3A, MRS2, GPS2, SLC25A2, TIMM17B, AURKA, ULK3, SLC25A43, NOA1, ATG9B, FHIT, ATG4C, SLC25A53, MTRF1, TMEM11, PPP3R2, DHFR2, DLAT, HOGA1, RHOT2, FTMT, ATCAY, ACSL6, COA3, ECHS1, PSMB4, SLC25A37, ATP5MC2, MRPS22, ATG3, CS, STX17, HAT1, NDUFB11, MRM2, NME4, ACADL, TRAK1, AP3B1, OTC, PACS2, ACACB

Column: Table1.xlsx-Table_S2-Table_S2_The_relative_proportions_of_22_infiltrating_immune_cell_types
Genes (516): AIM2, EPHA1, SLC12A1, AZU1, ICA1, LAIR2, SCN9A, IL12RB2, CAMP, TRPM4, IL33R, RYR1, SH2D1A, GPR19, PLEKHF1, PMCH, CD28, TEP1, SP140, CD3E, FPR2, CHST7, CD8B, CD7, CDH12, CCR7, CYP27A1, BFSP1, TCF7, CD4, PIK3IP1, AQP9, TNFRSF11A, MAN1A1, CXCL10, ZNF222, ETS1, PRR5L, CHI3L1, TBX21, ST6GALNAC4, DUSP2, ADAMDEC1, PAQR5, BLK, EPB41, CRYBB1, CD79A, CASP5, DGKA, NOD2, AMPD1, CXCL9, CXCR5, ADGRE1, GASK1B, ST8SIA1, BIRC3, IL18R1, ZBTB10, PDCD1, NCOR2, MICAL3, CD69, GPR65, CD5, CXCL5, TMEM255A, CRISP3, IL9, CCL7, KLRD1, SAMSN1, KIR2DL1, CCR10, ALOX15, LILRA3, SERGEF, CCL14, CD68, IL26, MAP4K1, ETV3, TLR2, LILRB2, FCER2, TNFSF14, FES, GIPR, QPCT, NFE2, ZNF324, MAGEA11, PLCH2, MAST1, KLRC3, IL21, BCL7A, EGR2, BTNL8, EAF2, MBL2, LTC4S, BRAF, UPK3A, HLA-DOB, RADX, SLC7A10, SPIB, CREB5, ADGRE3, MGAM, C5AR2, NPL, FCGR2B, CD247, IL18RAP, TRIB2, CD70, ARHGAP22, CLIC2, MMP12, SPOCK2, S1PR5, KLRF1, AIF1, TXK, HESX1, FCER1A, RASSF4, PDE6C, CD22, INKA2, FRK, P2RY13, IRF8, CD1C, CD8A, TLR8, CD300A, BEND5, FPR1, SMPDL3B, CLEC7A, BHLHE41, CD3G, CCL20, NPIPB15, CPA3, DCSTAMP, GGT5, P2RY14, ABCB4, CCL1, HLA-DQA1, ALOX5, BACH2, KCNG2, LY9, NPAS1, GPR18, ACAP1, RAB27B, TGM5, SKA1, PLA2G7, MYB, APOL3, PTGDR, NAALADL1, CDHR1, UGT2B17, LY86, CD209, IL5, CTSW, GZMB, GYPE, NTRK1, CCL5, CD180, CCL17, PBXIP1, IFI44L, C5AR1, LAT, MXD1, SLCO5A1, BST1, PSG2, PAX7, SSX1, DAPK2, ADRB2, KIR3DL2, ASGR1, CCDC102B, ZNF286A, MAP9, NKG7, GPC4, CCL4, ZNF135, ZNF165, ADAM28, IL2RB, VPREB3, KIR2DL4, DENND5B, MACF1, RNASE6, CD80, CDC25A, FASLG, CHST15, FCMR, PNOC, PRF1, CCL8, CEMP1, KLRG1, MMP9, IL5RA, CRTAM, IL4, PDCD1LG2, CD1E, H2AC8, CTLA4, CSF3R, HIC1, RSAD2, REPS2, FAM174B, SELL, IL4R, BMP2K, TNFAIP6, HOXA1, MROH7, CCR2, OSM, DEFA4, CD1A, RENBP, PDK1, HK3, MS4A1, GZMA, GPR183, DSC1, BRSK2, CD33, CD86, FRMD8, MZB1, PLEKHG3, PVRIG, ITK, GNLY, MMP25, DHRS11, SMPD3, FRMD4A, LTB, PADI4, LTA, CDK6, HRH1, TRAT1, SLAMF8, ADGRG3, ARRB1, IL12B, ADAMTS3, GALR1, LAG3, LST1, RCAN3, ABCB9, SLC2A6, TNFRSF10C, PCDHA5, COL8A2, MAK, HPGDS, HNMT, CLC, NOX3, NCR3, TLR7, FCGR3B, BARX2, HCK, MEP1A, SPAG4, GPR25, HHEX, DEPDC5, FCN1, IFNA10, TMEM156, COLQ, SLC12A8, UGT1A8, SIT1, WNT7A, CD72, TREM1, STXBP6, BANK1, CYP27B1, CCR3, CXCR1, KIRREL1, FLVCR2, SIK1, PTGER2, RRP12, CCND2, MNDA, CD1D, CSF1, FAM124B, P2RY10, REN, TNFRSF4, ZBTB32, LILRA2, ZBP1, GRAP2, ACHE, DHX58, KLRC4, DPEP2, TREML2, PASK, NME8, RGS13, VNN1, ANGPT4, TTC38, CD19, VILL, GPR171, PPFIBP1, NLRP3, TYR, PTGIR, CD2, LILRA4, ZAP70, CMA1, HPSE, TNIP3, SOCS1, IL1B, RUBCNL, APOBEC3G, CCR5, NR4A3, CXCL13, CLEC4A, SIRPG, FCRL2, CHI3L2, CCL22, TNFRSF13B, MS4A3, KLRK1, CMKLR2, HTR2B, RPL10L, PTPRCAP, BPI, HDC, PLA1A, NMBR, CD160, CD6, APOBEC3A, FZD2, SLC15A3, IFNG, LEF1, ATP8B4, IDO1, WNT5B, SKAP1, TRAF4, FOSB, SIGLEC1, TREM2, CXCL11, KCNA3, CD96, BCL11B, MSC, HSPA6, CEACAM8, CD40, CD38, ST3GAL6, P2RY2, EFNA5, STEAP4, UBASH3A, CD3D, FOXP3, ASGR2, ANKRD55, RIPOR2, CD40LG, SEC31B, RGS1, PPBP, CXCL3, GAL3ST4, TCL1A, GZMM, PRG2, P2RX1, RASGRP2, S100A12, LHCGR, CCL13, P2RX5, IL2RA, CXCR2, TNFRSF17, APOL6, NIPSNAP3B, GZMH, NTN3, CR2, C1orf54, MAP3K13, FFAR2, CA8, IL1A, LAMP3, CLEC2D, PGLYRP1, GZMK, RALGPS2, ACP5, FLT3LG, CCL19, KIR2DS4, DPP4, CD37, CCL18, HAL, ORC1, GSTT1, IL7R, STAP1, MAP4K2, TEC, ZFP36L2, BCL2A1, CDA, RASA3, EPN2, ADGRE2, EBI3, CSF2, RNASE2, CCL23, CFP, GNG7, ELANE, PTPRG, CST7, CCR6, CLEC10A, C3AR1, TSHR, IGSF6, IRAG2, CXCR6, IL7, LCK, CD1B, PGGHG, RRP9, TOP6BL, CD79B, CD244, IL3, MANEA, VNN2, CTSG, CD27, RASGRP3, KLRB1, FBXL8, MS4A6A, PKD2L2, IL17A, FPR3, KYNU, MEFV, GFI1, DACH1, MS4A2, TRPM6, ICOS, TPSAB1, CEACAM3, SLAMF1, ZNF442, LIME1, FZD3, MARCO, NCF2

Column: Table1.xlsx-Table_S3-Table_S3_A_total_of_117_DEGs_associated_with_myocardial_injury_during_CPB
Genes (113): DDIT3, IL6, JUNB, ZFP36, MT1F, CXCR4, DUSP1, NEDD9, CCNL1, CSRNP1, CCL3, FOS, KRT18, TIPARP, EMP1, FOSB, STC1, HES1, IER3, TNFAIP3, NR4A3, SLC25A25, NR4A1, KLF4, DUSP6, RGS1, RGS2, SGK1, S100A9, CCL2, DUSP2, BHLHE40, S100A12, CEBPD, MAFF, OTUD1, ATF3, VAMP8, SLPI, SELE, THBS1, C3, MT2A, TCIM, C5AR1, PRG4, CD83, PTGS2, SOCS3, MT1H, GIMAP2, GADD45B, SIK1, NR4A2, CEBPB, SERTAD3, ITLN1, DNAJB1, NFKBIZ, MGST1, TNFRSF10D, CCDC80, NAMPT, GIMAP7, ADAMTS1, XIRP1, MYC, SLC19A2, SLC2A14, PPP1R15B, MT1X, SLC2A3, CH25H, GEM, SOX17, EGR2, MCL1, IFRD1, MT1M, PNP, IRF1, MT1E, THBD, IER2, EGR1, SERTAD1, MSLN, CDKN1A, NFIL3, SNAI2, FAM107A, FOSL2, PPP1R15A, KCNT2, DUSP5, MEST, CCL4, KLHL15, ABRA, KLF10, GPR183, EGR3, PIM1, ZNF331, JUND, CCN1, IER5, S100A8, APOLD1, AREG, JUN, CXCL2, BTG2
